Paper: PMC6797698
Gene lists read by software from the paper's tables and supplementary files (Rummagene). Names were converted to human gene symbols, whatever the organism studied; row order is not kept.

Column: 10549_2019_5398_MOESM1_ESM.docx-1-Official_Symbol
Caption: Supplementary material 1 (DOCX 27 kb)
Genes (58): ACTB, ACTR3B, ANLN, BAG1, BCL2, BIRC5, BLVRA, CCNB1, CCNE1, CDC20, CDC6, CDH3, CENPF, CEP55, CXXC5, EGFR, ERBB2, ESR1, EXO1, FGFR4, FOXA1, FOXC1, GPR160, GRB7, GUSB, KIF2C, KRT14, KRT17, KRT5, MAPT, MDM2, MELK, MIA, MKI67, MLPH, MMP11, MRPL19, MYBL2, MYC, NAT1, NDC80, NUF2, ORC6, PGR, PHGDH, PSMC4, PTTG1, PUM1, RPLP0, RRM2, SF3A1, SFRP1, SLC39A6, TFRC, TMEM45B, TYMS, UBE2C, UBE2T
